Gene lists read by software from the paper's tables and supplementary files (Rummagene). Names were converted to human gene symbols, whatever the organism studied; row order is not kept.

Genes (11): MT-ATP6 MT-CO3 MT-CYB MT-ND3 MT-ND4 RPL21 RPL37 RPL37A RPS14 RPS29 TPT1
Column: pnas.2221007120.sd08.xlsx-Naive_CD4-Unnamed_13
Caption: Dataset S08 (XLSX)  Click here for additional data file

Genes (28): BTG1 EEF1A1 FAU NACA RPL10 RPL11 RPL14 RPL24 RPL28 RPL30 RPL36 RPL36AL RPL41 RPL7A RPL8 RPS13 RPS15 RPS15A RPS18 RPS23 RPS24 RPS26 RPS27A RPS28 RPS3 RPS7 SARAF VIM
Column: pnas.2221007120.sd08.xlsx-terminal_effector_CD4-Unnamed_0
Caption: Dataset S08 (XLSX)  Click here for additional data file

Genes (41): ADGRG1 BRD2 CD52 CFL1 CX3CR1 FGFBP2 FLNA GNLY GZMB GZMH ID2 IER2 IFITM2 ITGAL JUN JUNB LITAF MT-ATP6 MT-CO1 MT-CO2 MT-CO3 MT-CYB MT-ND1 MT-ND2 MT-ND3 MT-ND4 MT-ND5 MYO1F MYO1G NKG7 PCSK7 PLAC8 PRF1 RPL21 RPL37A RPS29 SPN TMSB4X UBC UCP2 ZEB2
Column: pnas.2221007120.sd08.xlsx-terminal_effector_CD4-Unnamed_13
Caption: Dataset S08 (XLSX)  Click here for additional data file

Genes (13): ADPRM IL6ST LEF1 LST1 MT-CO3 NT5C3A RPL21 RPL37 RPL37A RPS29 RPS4Y1 SCML4 TXK
Column: pnas.2221007120.sd08.xlsx-Th1-Unnamed_12
Caption: Dataset S08 (XLSX)  Click here for additional data file

Genes (43): BIRC3 BRD2 CCR6 CPT1A CRIP1 CRIP2 DUSP1 FAM13A FOS H2AX ISOC2 LRRC75A LTB LYZ MEPCE MT-ATP6 MT-CO2 MT-CO3 MT-CYB MT-ND1 MT-ND3 MT-ND4 MYADM MYLIP RNF157 RPL21 RPL23A RPL30 RPL36A RPL37 RPL37A RPL4 RPLP0 RPS2 RPS29 RPS4Y1 RPS6 RPSA S100A9 SHMT2 TAGLN2 TPT1 TYROBP
Column: pnas.2221007120.sd08.xlsx-Th1Th17-Unnamed_13
Caption: Dataset S08 (XLSX)  Click here for additional data file

Genes (9): RACK1 RPL11 RPL30 RPL8 RPS13 RPS15A RPS23 RPS24 SARAF
Column: pnas.2221007120.sd08.xlsx-Th17-Unnamed_0
Caption: Dataset S08 (XLSX)  Click here for additional data file

Genes (33): ANKRD28 ANXA1 BRD2 CFH CRIP1 DUSP1 GADD45B GATA3 HEXIM1 HLA-B JUNB KLF6 KLF9 MT-ATP6 MT-CO1 MT-CO2 MT-CO3 MT-CYB MT-ND1 MT-ND3 MT-ND4 MT-ND5 MYADM PPP1R15A RPL21 RPL23A RPL27A RPL37 RPL37A RPS29 RPSA SESN1 UBC
Column: pnas.2221007120.sd08.xlsx-Th17-Unnamed_13
Caption: Dataset S08 (XLSX)  Click here for additional data file

Genes (7): ACTG1 H1-3 RPL8 RPS13 RPS24 RPS4X SARAF
Column: pnas.2221007120.sd08.xlsx-Th2-Unnamed_0
Caption: Dataset S08 (XLSX)  Click here for additional data file

Genes (57): ADGRE5 AHNAK AP2A1 BRD2 CALHM6 CD52 CRIP1 CRIP2 CXCR4 DUSP1 FOS FOXP1 GADD45B GGNBP2 HEXIM1 JUNB KLF6 LRRC75A LYZ MEGF9 MEN1 MT-ATP6 MT-CO1 MT-CO3 MT-CYB MT-ND1 MT-ND3 MT-ND4 MT-ND5 MYADM MYLIP PI16 PIM2 PPP1R15A RNF157 RPL13A RPL21 RPL23 RPL23A RPL27A RPL36A RPL37 RPL37A RPS14 RPS16 RPS17 RPS29 RPS4Y1 RPSA SLC2A3 SOCS3 TAGLN2 TCF7 TMSB4X TNRC6A TSC22D3 UBC
Column: pnas.2221007120.sd08.xlsx-Th2-Unnamed_13
Caption: Dataset S08 (XLSX)  Click here for additional data file

Genes (37): AIF1 BRD2 EEIG1 GADD45B HEXIM1 IER3 ITPR1 LSM3 LYZ MT-ATP6 MT-CO3 MT-CYB MT-ND1 MT-ND3 MT-ND4 MT-ND6 PIM2 PPP1R15A RPL21 RPL23A RPL37 RPL37A RPL38 RPLP1 RPLP2 RPS14 RPS16 RPS29 RPS4Y1 RPS8 RPSA SATB1 SDR42E2 SERPINB9 TCF7 TPT1 VGLL4
Column: pnas.2221007120.sd08.xlsx-Tfh-Unnamed_13
Caption: Dataset S08 (XLSX)  Click here for additional data file

Genes (12): ADGRE5 DUSP1 GRAP2 INTS6 LPIN2 MT-ATP6 MT-CO3 MT-CYB MT-ND1 MT-ND2 MT-ND3 MT-ND4
Column: pnas.2221007120.sd08.xlsx-Treg-Unnamed_13
Caption: Dataset S08 (XLSX)  Click here for additional data file

Genes (234): AARS1 AGL AIG1 ALOX5AP APEX1 ARAP2 ARHGAP18 ARHGAP22 ARL2 ARMCX6 ATP8B4 BCAT1 BEX4 BIN1 BLNK BTG2 C12orf57 C1QA CALHM6 CALR CBX5 CCDC112 CCL2 CCND2 CD1C CD74 CD81 CD9 CDK5RAP2 CHCHD10 CLEC10A CLEC5A CMSS1 COLEC12 COMMD6 CPM CREM CSF1R CST3 CTSL CTTNBP2NL CYP51A1 DAB2 DBNDD2 DBP DCTPP1 DDAH2 DNAJA3 DNMT3A DRAM1 DTD1 EEF1A1 EEF1B2 EPB41L2 EPB41L3 EPS8 FADS1 FAM162A FCER1A FCGR1A FCGR2B FCGR3A FKBP2 FMNL3 FOLR2 FOS FPR3 FRMD4B FSCN1 GALM GAS6 GNAS GOLIM4 GPAT3 GPR183 GPR34 GPRC5C H1-3 H1-4 HAMP HBEGF HCST HLA-DMA HLA-DMB HLA-DOA HLA-DPA1 HLA-DPB1 HLA-DQA1 HLA-DQB1 HLA-DRA HLA-DRB1 HMGCS1 HMGN1 HSP90AB1 HSPB1 HSPE1 IFI44L IFITM3 IFNGR1 IL18 IMPDH2 INSIG1 LAIR1 LARS1 LDHA LDLR LMO2 LPAR6 LTC4S MAF MAP1S MARCKS MEF2A MEF2C MGAT4A MIF MMAB MRC1 MRPL17 MRPS6 MS4A4A MS4A4E MSMO1 MSR1 MT-ATP8 MT-ND4L MX1 MYOF NCOA7 NME1 NME2 NPM1 NR4A2 NUCLEOLIN NUTF2 OSBPL1A P4HA1 PCBD1 PDE4B PEBP1 PHB1 PID1 PLAAT3 PLTP PNISR PPA1 PPIA PPP1R14B PTGIR PTMA PTMS RAB13 RAPH1 RB1 RGS10 RHOB RNASE1 RPL10 RPL12 RPL13 RPL14 RPL18A RPL22 RPL23A RPL27 RPL29 RPL3 RPL32 RPL35 RPL36 RPL36A RPL38 RPL41 RPL5 RPL6 RPL8 RPL9 RPLP0 RPS10 RPS12 RPS18 RPS19 RPS21 RPS23 RPS25 RPS27 RPS27A RPS29 RPS3 RPS5 RPS6 RPS8 RPSA SAMD9L SCN1B SERPING1 SESN1 SIGLEC1 SLC1A3 SLC2A5 SLC38A2 SLC39A10 SLC39A4 SLC4A7 SLC9A9 SNCA SNRPN SPRED1 SQLE SRGAP3 STARD4 STOM STOML2 SUMF2 SUSD3 TARS1 TBC1D4 TCEAL4 TCF4 TGFBR1 TPT1 TSPAN33 TSTD1 TTC19 TUBA1B TUBB UBE2E2 VEGFB VENTX VSIG4 YBX1 YWHAH ZFP36 ZRANB2
Column: pnas.2221007120.sd08.xlsx-classical_monocytes-Unnamed_0
Caption: Dataset S08 (XLSX)  Click here for additional data file

Genes (77): ACTB AHNAK ANXA1 ATG16L2 BLVRB BRI3 CD36 CD44 CD52 CFP CORO1A COTL1 CRIP1 CSF3R CSTA CTSD CTSS CYP1B1 DMXL2 EFHD2 EIF4A1 ELOB EVI2B FCN1 FGR FLNA FPR1 FYB1 GCA GLIPR2 GMFG GRN GSTP1 H3-3A HEXIM1 ICAM3 IRAK3 LAPTM5 LCP1 LGALS2 LGALS3 LILRA5 LRRFIP1 MCL1 MEGF9 MNDA MSRB1 MYO1F NADK NCF1 NUP214 PDK4 PFDN5 PGD PLXNC1 PTPRC RGS2 RIPOR2 S100A10 S100A12 S100A4 S100A6 S100A8 S100A9 SERPINA1 SERPINB1 SH3BGRL3 STXBP2 TAGLN2 TALDO1 TKT TNFAIP2 TNFSF10 UBE2D1 VCAN VIM VSIR
Column: pnas.2221007120.sd08.xlsx-classical_monocytes-Unnamed_12
Caption: Dataset S08 (XLSX)  Click here for additional data file

Genes (473): ABCE1 ABHD12 ABI2 ACAT2 ADAM9 ADAP2 AIG1 AKR1A1 AKR1B1 ALCAM ALDH2 ALKBH7 ALOX5AP ANKH ANKRD36C ANKRD37 ANKRD40 ANP32E APEX1 APMAP APOC1 APOE APPL1 APPL2 ARHGAP18 ARHGAP21 ARHGAP24 ARHGAP5 ARHGAP6 ARHGEF10L ARID5B ARL2 ARL4C ARL5A ARL6IP1 ARMH1 ATIC ATP1B1 ATP1B3 ATP6V0A1 ATP8B4 ATRAID AVPI1 B4GALT1 BASP1 BBC3 BCL2 BCL7C BEX4 BIN1 BMP2K BNIP3L BOLA3 BST2 BTF3 BTG2 BTG3 C12orf57 C1QA C1QB C1QC C1orf54 C3 C3AR1 CALM1 CALR CBX5 CCDC107 CCDC112 CCDC170 CCDC47 CCDC50 CCL3 CCNB1IP1 CCND2 CD14 CD163 CD2AP CD63 CD7 CD74 CD81 CD83 CD84 CD86 CD9 CD99 CDK4 CFAP97 CHCHD10 CHCHD7 CHPT1 CLEC10A CMTM3 COMMD6 CREBL2 CREG1 CREM CRTAP CSF2RA CST3 CST7 CTSB CTSH CTSL CTTNBP2 CTTNBP2NL CXCL16 CYBB CYFIP1 CYP27A1 CYP51A1 DAB2 DAD1 DBI DBNDD2 DDAH2 DEGS1 DEMA1 DHRS7 DHRS9 DOCK4 DPP7 DPYSL2 DRAM1 DSC2 DST DUSP23 DYNLT3 EEF1A1 EEF1B2 EEF1G EGR1 EIF3D ENG ENTPD1 EPB41L2 EPB41L3 EPHB6 EPS8 ERG28 ETHE1 ETS2 F13A1 FADS1 FAM20C FCGR1A FCGR2A FCGR2B FCHO2 FCHSD2 FDFT1 FEZ2 FILIP1L FKBP2 FLOT1 FMNL2 FMNL3 FNDC3A FOLR2 FOS FPR3 FRMD4B FSCN1 FTH1 GABARAPL1 GAPDH GAS6 GNAS GPR155 GPR183 GPR34 GPR82 GPX4 GSN GYPC H1-0 H1-2 H1-3 H1-4 H4C3 HAMP HAUS4 HAVCR2 HCST HERPUD1 HEXA HIF1A HINT1 HLA-DMA HLA-DMB HLA-DOA HLA-DPA1 HLA-DPB1 HLA-DQA1 HLA-DQA2 HLA-DQB1 HLA-DRA HLA-DRB1 HLA-DRB5 HMGN1 HMGN3 HNMT HOMER3 HSD17B12 HSP90AB1 HSPB1 HSPD1 HSPE1 HVCN1 HYI IER3 IFI44 IFI44L IFNGR1 IL13RA1 IL18 IL6ST ISCU ITGAM ITM2B JUN JUNB KCNQ1 KDELR1 KDSR KIF2A KLF2 KLHL5 LAIR1 LAP3 LDHA LDHB LIPA LITAF LMAN1 LPAR6 LPCAT2 LPIN2 LRMDA LSM2 LY86 MAF MAF1 MAGEF1 MAML2 MAN1A1 MARCKS MARCO MAT2A MCUR1 MEAF6 MEF2A MEF2C MESD METRNL METTL23 METTL5 MGAT4A MGST2 MGST3 MIF MPC2 MPST MRPL17 MS4A4A MS4A4E MS4A6A MSMO1 MSR1 MTHFD1L MTURN MVD MYC MYO1C NAA20 NBDY NCF4 NCK1 NENF NFIL3 NFKBID NME2 NME4 NPM1 NR4A2 NUDT1 OFD1 OSBPL1A OTUD1 OTULINL P4HA1 PCBD1 PDE4B PDIA6 PEAK1 PEBP1 PEPD PHF1 PKIB PLA2G15 PLAAT3 PLD3 PLD4 PLTP PLXDC2 PNRC1 POLR3GL PPARD PPIA PPIB PPP1R14B PRDM1 PRDX1 PRDX2 PRKACB PRR5 PSMC4 PTMS PTPN22 PTTG1IP RAB13 RAB20 RAC1 RACK1 RAD51C RAP2A RAPH1 RASSF4 RB1 RBPJ RGCC RGS10 RHEB RHOB RIMOC1 RIN2 RNASE2 RNASE6 RNASET2 RNF130 RPL10 RPL10A RPL11 RPL12 RPL13 RPL14 RPL15 RPL17 RPL18 RPL18A RPL19 RPL22 RPL24 RPL26 RPL29 RPL3 RPL30 RPL32 RPL35 RPL36 RPL36A RPL5 RPL7A RPL9 RPLP0 RPS10 RPS12 RPS15A RPS16 RPS18 RPS2 RPS21 RPS23 RPS25 RPS27 RPS27A RPS3 RPS3A RPS4X RPS5 RPS6 RPS7 RPS8 RPSA RUNX1 SAP30 SARAF SCAMP2 SCN1B SDC3 SDCCAG8 SELENOP SERPINB6 SERPING1 SESN1 SHMT1 SHTN1 SIRPA SLC25A39 SLC38A2 SLC39A10 SLC39A3 SLC3A2 SLC4A7 SLC9A9 SMIM19 SMIM20 SMIM3 SNCA SNRPN SNX6 SOCS6 SORL1 SPINT2 SQLE SRGAP2 SRGAP2B SRGAP2C SRPRB ST13 STAB1 STING1 STOM SUSD3 SYTL3 TAPT1 TBC1D14 TBC1D2B TBC1D4 TCEAL3 TCEAL4 TCEAL8 TCF4 TFEC TFPT TGFBI TGFBR1 TGIF1 TLR7 TM2D2 TM6SF1 TMED10 TMED9 TMEM14C TMEM150A TMEM243 TMEM35B TMEM51 TMEM70 TNFSF12 TOMM20 TP53I13 TPT1 TSPAN33 TSPAN4 TUT4 UNC50 USF2 VAMP8 VDAC2 VEGFA VEGFB VKORC1 VMO1 XBP1 YWHAH ZFHX3 ZFP36 ZFP36L1 ZNF331 ZNF428 ZNF503
Column: pnas.2221007120.sd08.xlsx-intermediate_monocytes-Unnamed_0
Caption: Dataset S08 (XLSX)  Click here for additional data file

Genes (872): ABCC3 ABHD5 ABRACL ABTB1 ACAA1 ACADVL ACAP2 ACAP3 ACTB ACTN4 ACTR2 ACTR3 ADA2 ADAM10 ADAM17 ADAM8 ADAMTSL4 ADAR ADCY7 ADD3 ADGRE1 ADGRE2 ADGRE5 ADISSP ADK ADSS2 AFTPH AGO1 AGO2 AGPAT3 AGTPBP1 AIF1 AKAP13 AKNA ALDH16A1 ALDH3B1 AMPD2 ANKHD1 ANKRD13A ANKRD13D ANKRD44 ANPEP ANXA2 ANXA6 AOAH AP1M1 AP2A1 AP5B1 APOBEC3A APOBEC3C APOBR ARAP1 ARHGAP1 ARHGAP27 ARHGAP30 ARHGAP4 ARHGDIB ARHGEF1 ARID1A ARID1B ARID3A ARL6IP5 ARLN ARPC2 ARPC3 ARPC4 ARPC5 ARRB1 ARRDC3 ASAH1 ASGR1 ATG16L2 ATG3 ATOSB ATOX1 ATP11A ATP5F1E ATP5MG ATP5MJ ATP5MK ATP5PB ATP6V0C ATP6V0D1 ATP6V1B2 ATP6V1G1 B4GALT5 BACH1 BATF3 BAZ1A BAZ2A BCL11A BCL2A1 BICD2 BID BIN2 BIRC3 BLOC1S1 BLVRA BORCS8 BPTF BRD2 BRI3 C11orf21 C19orf38 C1orf162 C9orf72 C9orf78 CALHM2 CALHM6 CALM3 CALML4 CAMK1 CAMKK2 CAP1 CAPN2 CAPNS1 CAPZA1 CARD16 CARD8 CASP1 CASP4 CASP8 CAT CCDC12 CCDC69 CCDC88B CCDC88C CCND3 CCNDBP1 CCNG2 CD1D CD244 CD300A CD300E CD300LB CD300LF CD44 CD47 CD48 CD52 CD79B CD93 CDC40 CDC42 CDC42EP2 CDC42EP3 CDH23 CDKN1C CDKN2D CEACAM4 CEBPB CEP164 CERK CERT1 CFD CFL1 CFLAR CFP CHCHD2 CHCHD5 CHD1 CHST15 CHST2 CITED2 CKAP4 CKB CLCN7 CLEC12A CLIP4 CLTB CMTM6 CNIH4 CNN2 CORO1A CORO7 COTL1 COX14 COX17 COX5B COX6B1 COX7A2 COX7B COX8A CPPED1 CPT1A CPVL CRIP1 CRYBG1 CSF3R CSGALNACT2 CSK CSNK1G2 CSNK2B CSTA CSTB CTSC CTSD CTSS CUX1 CX3CR1 CXCR4 CYB5R4 CYFIP2 CYRIA CYSLTR1 CYSTM1 CYTIP DAPK1 DAPP1 DAZAP2 DCAF7 DCP2 DCTN3 DDX21 DEDD2 DENND10 DENND5A DIAPH1 DICER1 DMXL2 DOCK2 DOCK5 DOCK8 DOK2 DOK3 DRAP1 DUSP6 ECE1 EFHD2 EHBP1L1 EIF1AY EIF3A EIF4E2 EIF4E3 EIF4EBP2 EIF4G2 ELF4 ELOB ENY2 EP300 ERAP2 ERBIN ERICH1 ESRRA EVI2B EWSR1 EXOSC1 FAM107B FAM110A FAM117B FAM120A FAM32A FAM89B FAM91A1 FBXL5 FBXW7 FCER1G FCGR3A FCN1 FGD2 FGD3 FGD6 FGL2 FGR FKBP15 FKBP1A FLI1 FLNA FLOT2 FMNL1 FOXP1 FRAT2 FYB1 FYN G6PD GABARAP GABBR1 GAK GAPT GBP2 GBP4 GCA GCH1 GIMAP1 GIMAP2 GIMAP7 GIMAP8 GLIPR2 GLRX GMFG GMIP GNAI2 GNB1 GNB2 GNG2 GNS GOLPH3 GPBAR1 GPCPD1 GPR137B GRINA GRK2 GRK3 GRK6 GSTK1 GSTO1 GSTP1 GYG1 H2AZ1 H3-3A HCK HCLS1 HECA HELZ2 HEXIM1 HIGD2A HIPK2 HIPK3 HK1 HK3 HLA-A HLA-B HLA-F HMGN2 HMOX1 HNRNPA2B1 HNRNPC HRH2 HSBP1 HYCC1 ICAM2 ICAM3 ICAM4 ID2 IER5 IFI30 IFITM1 IFITM2 IFITM3 IFNAR2 IGSF6 IKZF1 IL10RB IL6R IMPA2 IMPDH1 INPP4A INPP5D INSR IQGAP1 IQGAP2 IQSEC1 IRAG2 IRAK3 IRF1 ISG15 ITGA4 ITGAL ITGAX ITGB2 ITPK1 JADE1 JAK1 JAK3 JAML JPT1 KCNAB2 KCNE3 KDM1B KDM5A KHDRBS1 KIAA0513 KIAA0930 KIF22 KLF10 KLF11 KLF13 KMT2C KPNB1 KSR1 L3MBTL3 LAMTOR4 LAPTM5 LCP1 LCP2 LFNG LGALS1 LGALS2 LGALS3 LILRA1 LILRA2 LILRA5 LILRA6 LILRB1 LILRB2 LILRB3 LIMD1 LIMD2 LNPEP LPAR2 LPCAT3 LRRC25 LRRFIP1 LRRK2 LSM10 LSM6 LSP1 LST1 LTA4H LTB LY6E LYN LYST MACROH2A1 MAD1L1 MAFB MAN2A2 MAP2K3 MAP3K1 MAP3K11 MAP3K2 MAP3K20 MAP3K3 MAPK1 MAPK14 MAPKAPK2 MAPKAPK3 MARCKSL1 MAST3 MAT2B MBD2 MBNL1 MED13L MEFV MEGF9 MICU1 MIDN MIEN1 MIS18BP1 MKNK2 MKRN1 MMP24OS MNDA MOB3A MPEG1 MS4A7 MSN MSRB1 MT-ATP6 MT-CO1 MT-CO2 MT-CO3 MT-CYB MT-ND1 MT-ND2 MT-ND4 MT-ND5 MT2A MTF1 MTHFS MTPN MTSS1 MVP MX2 MXD1 MYADM MYCBP MYD88 MYH9 MYL12B MYL6 MYO1F MYO1G MYO9B NAA38 NAAA NACC2 NADK NAMPT NAP1L1 NAPA NAPRT NBEAL2 NBPF14 NCF2 NCKAP1L NCOA1 NCOA3 NCOA4 NDUFA1 NDUFA7 NEDD9 NFAM1 NFKBIZ NHERF1 NHSL2 NICOL1 NIN NKG7 NKTR NLRC4 NLRP1 NOP10 NOTCH2 NRGN NT5C2 NUDT16 NUMB NUP210 NUP214 NXF1 OAS1 OAZ1 OAZ2 OGA OGDH OTUB1 P2RX1 P2RY13 PABPC1 PAG1 PAK1 PARVG PBX2 PCBP1 PCGF5 PCSK7 PDLIM2 PDLIM5 PDPK1 PECAM1 PEDS1 PET100 PFDN5 PFN1 PGAM1 PGD PGK1 PHF19 PHTF2 PIEZO1 PIK3AP1 PIK3CD PIK3CG PIP4K2A PITPNC1 PITPNM1 PKN1 PLAC8 PLAGL2 PLCB2 PLEC PLEK PLEKHM1 PLEKHO2 PLIN2 PLSCR3 PLXNB2 PLXNC1 PNPLA6 POLD4 POLE4 POLR2A POLR3K POU2F2 PPCDC PPDPF PPM1F PPM1L PPP1CA PPP1CC PPP1R9B PPP2R5A PPP4C PRAM1 PRELID1 PRKACA PRKAR1A PRKCB PRMT2IP PRR13 PSAP PSMA4 PSMB10 PSMB3 PSMB8 PSMB9 PSME1 PSME2 PSTPIP2 PTBP3 PTEN PTK2B PTP4A2 PTPN1 PTPN18 PTPN6 PTPRC PTPRJ R3HDM4 RAB10 RAB11FIP1 RAB24 RAB5IF RABGAP1L RAC2 RAD21 RALB RAP1B RAP1GAP2 RARA RASAL3 RASGRP2 RASGRP4 RASSF2 RASSF3 RASSF5 RBBP8 RBMS1 RBP7 RELT RESF1 RETN RFK RFLNB RGS18 RGS19 RGS2 RHOC RHOF RHOG RHOQ RILPL2 RIN3 RIOK3 RIPOR2 RNASEH2C RNASEK RNF144B RNF149 RNF166 RNF213 RNPEP RNPEPL1 ROCK1 ROGDI RP2 RPL7 RPS17 RPS19 RPS26 RPS6KB2 RRAS RRP12 RTN3 RUNX3 RXRA RYBP S100A10 S100A4 S100A6 S100A8 S100A9 S100Z S1PR4 SAMHD1 SASH3 SAT1 SAXO6 SCIMP SCLT1 SEC14L1 SEC61G SECTM1 SELL SELPLG SEMA4A SEMA4D SEPTIN9 SERF2 SERP1 SERPINA1 SF3B5 SH2B2 SH2B3 SH2D3C SH3BGRL3 SH3BP1 SH3BP2 SHKBP1 SHOC2 SIDT2 SIGLEC10 SIGLEC14 SIGLEC5 SIRPB1 SLA SLC16A7 SLC20A1 SLC24A4 SLC25A6 SLC27A3 SLC31A2 SLC43A2 SLC44A2 SLC46A2 SLC6A6 SLC7A7 SLCO3A1 SLFN5 SLIRP SMAD2 SMAP2 SMCHD1 SMCO4 SMCR8 SNAPC3 SNN SNRK SNRNP25 SNRPD3 SNRPG SNX10 SNX18 SNX20 SNX27 SOD2 SOX4 SP1 SP110 SPATA6 SPG11 SPI1 SPN SPOPL SRSF11 SRSF9 STAT2 STAT6 STK10 STK17B STK26 STK38 STK40 STMP1 STRN4 STX10 STX11 STXBP2 SUB1 SULF2 SULT1A1 SUN2 SUPT4H1 SVIL SYNGR2 SYTL1 TAGLN TAGLN2 TALDO1 TANK TAOK1 TAPBP TAX1BP1 TBC1D10C TBC1D8 TBXAS1 TCF25 TCF7L2 TCIRG1 TECPR1 TENT5A TES TESC TET2 THEMIS2 TIMM8B TIMP1 TKT TLE3 TLE4 TLR4 TLR8 TMA7 TMC6 TMC8 TMEM127 TMEM131L TMEM154 TMEM167A TMEM170B TMEM176A TMEM176B TMEM258 TMOD3 TMPO TNF TNFAIP2 TNFRSF14 TNFRSF1B TNFRSF8 TNFSF10 TNFSF13B TPM3 TRA2B TRAF3IP3 TRAFD1 TRAPPC1 TRAPPC5 TRIM38 TRIM56 TRIP12 TSC22D3 TSPAN14 TUBA4A TUT7 TXNIP TYMP UBASH3B UBE2D1 UBE2J1 UBE2R2 UBL5 UBXN11 UCP2 UHMK1 ULK1 UNC119 UNC13D UPP1 UQCR11 UQCRB UQCRC1 USP3 UTRN VASP VAV1 VCAN VCL VMP1 VNN1 VPS53 VSIR WAC WARS1 WAS WASF2 WDFY1 WDR1 WDR11 WDR26 WIPF1 WNK1 WSB1 XYLT1 YME1L1 YPEL2 YWHAZ ZBTB7A ZDHHC1 ZDHHC20 ZEB2 ZFAND5 ZFAND6 ZFR ZMIZ1 ZNF217 ZNF385A ZNF703 ZNF706 ZNHIT1 ZYX
Column: pnas.2221007120.sd08.xlsx-intermediate_monocytes-Unnamed_12
Caption: Dataset S08 (XLSX)  Click here for additional data file

Genes (24): BRD2 CITED2 DUSP1 GADD45B JUN MT-ATP6 MT-CO1 MT-CO2 MT-CO3 MT-CYB MT-ND1 MT-ND2 MT-ND3 MT-ND4 MT-ND6 PHKB POLR2J3 RPL21 RPL37 RPL37A RPS29 STAT6 TAGLN2 TLN1
Column: pnas.2221007120.sd08.xlsx-central_memory_CD8-Unnamed_13
Caption: Dataset S08 (XLSX)  Click here for additional data file

Genes (10): MT-ATP6 MT-CO1 MT-CO2 MT-CO3 MT-CYB MT-ND1 MT-ND3 MT-ND4 RPL27A RPL37A
Column: pnas.2221007120.sd08.xlsx-nonswitched_B_cells-Unnamed_13
Caption: Dataset S08 (XLSX)  Click here for additional data file

Genes (108): ALOX5AP APMAP B2M BLNK BST2 BTG1 BTG2 C3AR1 CALHM6 CALR CCND2 CD14 CD1E CD37 CD68 CD81 CD86 CHCHD10 COMMD6 CREM CTSH CTTNBP2NL CXCL16 CYTIP DBNDD2 EEF1A1 EEF1B2 EEF1D EIF1 FCGR2A FCGR2B FTH1 FTL GAS6 GNAS GPX4 HCST HERPUD1 HLA-DMA HLA-DPA1 HLA-DPB1 HLA-DQA1 HLA-DRA HLA-DRB1 HLA-E HMGN1 HSPB1 HVCN1 IFITM3 IFNGR2 IL13RA1 IL18 ISCU ITGB1 ITM2B LAIR1 LPAR6 LPCAT2 LPIN2 LTC4S MARCKS MAX MEF2A METRNL MGAT4A MRC1 MS4A6A MSR1 NACA NPC2 PLAUR PNRC1 RACK1 RGS1 RGS10 RHOB RNASE6 RPL10 RPL26 RPL29 RPL3 RPL30 RPL36AL RPL5 RPS12 RPS15A RPS19 RPS25 RPS27 RPS27A RPS4X SARAF SEC11A SGK1 SKIL SLC4A7 SNCA SNRPN TM6SF1 TMBIM4 TMEM14C TNFSF12 TPT1 TSPAN33 TYROBP VEGFB VSIG4 YWHAH
Column: pnas.2221007120.sd08.xlsx-Myeloid_DCs-Unnamed_0
Caption: Dataset S08 (XLSX)  Click here for additional data file

Genes (274): ABCD1 ABRACL ACADVL ACER3 ACTB ACTG1 ACTN4 ACTR2 ACTR3 ADA2 ADAM15 ADAM8 ADCY7 ADGRE2 ADGRE5 AGO3 AGO4 AHNAK AHR AKNA ANXA1 ANXA2 ANXA6 AP2S1 ARHGAP27 ARHGAP30 ARHGAP45 ARID1A ARPC2 ASGR1 ATG16L2 ATG3 ATP11B ATP13A1 ATP5MC3 ATP5MF ATP5MJ ATP5PB ATP6V1A BAZ2A BCL11A BCL6 BCLAF1 BICD2 BLVRB BRD2 CAP1 CAPN2 CAPNS1 CAPZA1 CCDC69 CCDC88A CCND3 CD1D CD36 CD44 CD48 CD52 CD93 CDKN2D CFL1 CFP CHCHD2 CIITA CNN2 CORO1A COTL1 COX14 CPPED1 CPT1A CREBBP CRIP1 CSGALNACT2 CYSTM1 DCAF7 DGKZ DIAPH1 DYNC1H1 EFHD2 EHBP1L1 EIF3A EIF4A1 EMP1 ENHO EWSR1 FAAP100 FBXO7 FCN1 FERMT3 FGR FKBP15 FKBP1A FLNA FLOT2 FLT3 FOSB FRY FYN GADD45B GIT2 GMFG GNB2 GRN GSTP1 H3-3A HEXIM1 HIP1 HIPK2 HNRNPA2B1 HNRNPC HNRNPU HNRNPUL1 HRH2 HYCC1 ID2 IGFBP7 IL6R IQGAP1 IQGAP2 IREB2 ITGA4 ITGAL ITGB7 JAML KARS1 KCNK6 KDM6B LCP1 LCP2 LFNG LGALS1 LGALS2 LILRA1 LILRA5 LMNA LRRFIP1 LSP1 LYST LYZ MACROH2A1 MAP2K3 MAP3K20 MAPK14 MBNL1 MBOAT7 MDFIC MEGF9 MGST1 MIDN MNDA MOB3A MPEG1 MT-ATP6 MT-CO1 MT-CO2 MT-CO3 MT-CYB MT-ND1 MT-ND2 MT-ND4 MT-ND5 MTMR11 MTPN MYADM MYD88 MYL6 MYO1F MYO1G NACC1 NACC2 NAGK NAPRT NDUFA1 NDUFV1 NFKB1 NHSL2 NIBAN2 NRGN NUP210 NUP214 PCSK7 PDLIM1 PFN1 PGK1 PHLDA2 POLR2J3 POLR2L POU2F2 PPM1F PPP1CA PPP1R15A PPP2R1A PRKCB PSMA4 PTK2B PTPRC RAB11FIP1 RAC2 RARA RASGRP4 RASSF2 RBM3 RIN3 RIPOR2 RPL13A RPL27A RPL37A RPL7 RPLP0 RPS11 RPS17 RYBP S100A10 S100A12 S100A8 S100A9 SAMHD1 SCAF11 SELL SELPLG SEPTIN9 SERF2 SGMS2 SH3BGRL3 SLC12A9 SLC16A7 SLC20A1 SLC25A6 SLC2A6 SLC38A1 SLCO3A1 SMARCD2 SNRPD3 SNX30 SPATS2L SPN SRSF11 SSBP3 STAT5B STAT6 STXBP2 SUB1 SYK SYMPK SYTL1 TAGLN2 TALDO1 TANK TAPBP TCIRG1 TMSB10 TNF TNFAIP2 TPM3 TRA2B TRAK1 TRAPPC5 TRIM56 TRIO TRMT6 TXN TXNIP TYK2 UBA1 UCP2 UPK3A UQCRC1 UQCRQ VCAN VIM WDR26 YIF1B ZBTB7A ZYX
Column: pnas.2221007120.sd08.xlsx-Myeloid_DCs-Unnamed_13
Caption: Dataset S08 (XLSX)  Click here for additional data file

Genes (46): ARGLU1 BTG1 COMMD6 COTL1 EEF1A1 FAU FTH1 GPX4 GZMK H1-4 LDHB LEPROTL1 LIMD2 PTMA RACK1 RPL10 RPL11 RPL13 RPL18 RPL19 RPL24 RPL28 RPL29 RPL30 RPL32 RPL36 RPL39 RPL41 RPL5 RPL7A RPL8 RPS12 RPS13 RPS15 RPS15A RPS18 RPS19 RPS23 RPS24 RPS26 RPS3 RPS4X SARAF STK17A VIM ZRANB2
Column: pnas.2221007120.sd08.xlsx-Vd2_gd_T_cells-Unnamed_0
Caption: Dataset S08 (XLSX)  Click here for additional data file

Genes (122): ABHD17A ACAA2 ADAMTS1 ADGRE5 ADGRG1 AHNAK AKR1C3 ANKRD28 ANXA1 ASCL2 BRD2 C11orf21 CD226 CD320 CD52 CD63 CELF2 CEP85L CES1 CFL1 CRIP1 CTBP2 CX3CR1 DCAF7 DUSP1 EFHD2 FCGR3A FCRL6 FGFBP2 FGR FLNA FNDC3B FOS GADD45B GNB2 GNLY GZMB GZMH HEXIM1 HIVEP3 HLA-A HLA-B HSPA1B ID2 IER2 IFITM2 INPP4A INPP5D INPPL1 IRF2BP2 ITGAL ITGAM JUNB KLRD1 KLRF1 KPNB1 LAIR2 LYZ MAP2K7 MT-ATP6 MT-ATP8 MT-CO1 MT-CO2 MT-CO3 MT-CYB MT-ND1 MT-ND2 MT-ND3 MT-ND4 MT-ND5 MT-ND6 MYO1F NHERF1 NKG7 NLRP1 PCSK7 PLAC8 PLCB1 PLEK PLXND1 POLR2G PPP1CA PPP1R15A PRF1 PRR5L PRSS23 PXN PYROXD2 RAB1B RAP1B RAP1GAP2 RIPOR2 RORA RPL21 RPL27A RPL37A RPS29 RUNX3 S100B S1PR5 SDR42E2 SPN SPON2 SRGN SSBP3 STX7 SYTL2 TAGLN2 TFEB TGFBR3 THRA TMSB4X TPST2 TSPAN14 TSPAN2 TTC38 TYROBP UBE2F YWHAQ ZBTB7A ZEB2 ZNF600
Column: pnas.2221007120.sd08.xlsx-Vd2_gd_T_cells-Unnamed_12
Caption: Dataset S08 (XLSX)  Click here for additional data file

Genes (28): CD46 COTL1 EEF1A1 FAU GPR183 GZMK HLA-DRB1 RACK1 RPL10 RPL11 RPL18 RPL18A RPL19 RPL24 RPL30 RPL36 RPL39 RPL8 RPS13 RPS15 RPS15A RPS18 RPS23 RPS24 RPS28 SARAF STK17A VIM
Column: pnas.2221007120.sd08.xlsx-non_vd2_gd_Tcells-Unnamed_0
Caption: Dataset S08 (XLSX)  Click here for additional data file

Genes (66): ABHD17A ADGRG1 AKNA BRD2 CD247 CD52 CD63 CD8B CFL1 CX3CR1 CYFIP2 DDX5 EFHD2 EIF4A2 FCGR3A FGFBP2 FGR FLNA GADD45B GNLY GZMH HLA-A HLA-B HOPX ID2 IER2 IFITM2 IGF2R KLF2 KLRD1 MAPK1 MT-ATP6 MT-ATP8 MT-CO1 MT-CO2 MT-CO3 MT-CYB MT-ND1 MT-ND2 MT-ND3 MT-ND4 MT-ND5 MYO1F MYO1G NKG7 PLAC8 PPP1CA PRF1 RPL21 RPL27A RPL37A RPS29 S100A4 S1PR5 TAGLN2 TBX21 TGFBR3 TMSB4X TXNIP TYROBP UBC UCP2 ZAP70 ZBTB7A ZEB2 ZNF683
Column: pnas.2221007120.sd08.xlsx-non_vd2_gd_Tcells-Unnamed_13
Caption: Dataset S08 (XLSX)  Click here for additional data file

Genes (67): BTG1 CMC1 COTL1 CTSW EEF1A1 EEF1B2 FAU FXYD5 GZMK KLRC1 LUC7L3 NACA RACK1 RPL10 RPL10A RPL11 RPL12 RPL13 RPL14 RPL17 RPL18 RPL18A RPL19 RPL24 RPL26 RPL28 RPL29 RPL3 RPL30 RPL32 RPL34 RPL35A RPL36 RPL39 RPL41 RPL5 RPL6 RPL7A RPL8 RPLP1 RPS10 RPS12 RPS13 RPS15 RPS15A RPS18 RPS19 RPS2 RPS21 RPS23 RPS24 RPS25 RPS27 RPS27A RPS28 RPS3 RPS3A RPS4X RPS5 RPS7 RPS9 SARAF STK17A SYPL1 TPT1 XCL1 XCL2
Column: pnas.2221007120.sd08.xlsx-NK_cells-Unnamed_0
Caption: Dataset S08 (XLSX)  Click here for additional data file

Genes (42): ARHGAP45 ARL4C ARPC2 BRD2 CCL4 CD247 CD53 CFL1 CYBA DDX5 EFHD2 FCGR3A FGFBP2 FLNA GNLY GZMB GZMH HLA-A HLA-B ITGB2 MT-ATP6 MT-CO1 MT-CO2 MT-CO3 MT-CYB MT-ND4 MT-ND5 NKG7 PLAC8 PPP2R5C PRF1 PTPRC RAP1B RIPOR2 S100A4 S100A6 STK10 SYNE2 TMSB10 TMSB4X TXNIP ZEB2
Column: pnas.2221007120.sd08.xlsx-NK_cells-Unnamed_13
Caption: Dataset S08 (XLSX)  Click here for additional data file

Paper: PMC10293805 (part 1 of 24)
